Paper: PMC13602292
Gene lists read by software from the paper's tables and supplementary files (Rummagene). Names were converted to human gene symbols, whatever the organism studied; row order is not kept.

Column: v1.xml-TABLE_2-SetID
Genes (8): HEXA, CTSD, ST3GAL3, ASAH1, GNS, SGPP1, ST3GAL4, HGSNAT

Column: MDS-41-2349-s001.xlsx-S1_list_of_genes-Supplementary_Table_1_Lysosomal_genes_included_in_the_targeted_sequencing_panel_and_analyzed_in_this_study; MDS-41-2349-s001.xlsx-S3_SKAT-O-per-cohort-Unnamed_1; MDS-41-2349-s001.xlsx-S4_SKAT-O-meta-analysis-Supplementary_Table_4_Meta-analysis_of_SKAT-O_rare-variant_burden_results_across_all_cohorts; MDS-41-2349-s001.xlsx-S5_SKAT_O_EOPD-Supplementary_Table_S5_Meta-analysis_of_SKAT-O_rare-variant_burden_results_in_early-onset_Parkinson_s_disease; MDS-41-2349-s001.xlsx-S6_SKAT-O_cohort_EOPD-Unnamed_1
Genes (36): B4GALT4, GRN, MAN2B1, PPT1, GNS, NAGLU, MANBA, B4GALT6, HYAL1, SGPP1, TPP1, GLB1, ST3GAL5, B4GALT2, HGSNAT, UGT8, NEU1, NAGA, GUSB, SGSH, B4GALT5, UGCG, ST3GAL2, HEXA, CTSD, B4GALT3, ASAH1, CERK, HEXB, B4GALT1, FUCA1, ST3GAL4, B4GALT7, ST3GAL3, ST3GAL1, CTSB

Column: MDS-41-2349-s001.xlsx-S2_Rare_variants-Unnamed_1
Genes (35): UGCG, ST3GAL4, CTSD, GUSB, SGPP1, ASAH1, NEU1, CERK, MANBA, PPT1, B4GALT2, B4GALT5, NAGLU, NAGA, UGT8, CTSB, GNS, HYAL1, ST3GAL2, HEXA, SGSH, B4GALT1, B4GALT3, B4GALT7, ST3GAL1, TPP1, ST3GAL3, GLB1, GRN, ST3GAL5, B4GALT6, HEXB, HGSNAT, B4GALT4, MAN2B1

Column: MDS-41-2349-s001.xlsx-S7_SKAT-Ocohort-specific_domain-Unnamed_1; MDS-41-2349-s001.xlsx-S8_SKAT-O-domain_meta-Supplementary_Table_S8_Domain-based_SKAT-O_rare-variant_burden_results_across_all_cohorts; MDS-41-2349-s001.xlsx-S9_SKAT_domain_EOPD-Supplementary_Table_S9_Domain-based_SKAT-O_rare-variant_burden_meta-analysis_results_in_early-onset_Parkinson_s_disease; MDS-41-2349-s001.xlsx-S10_SKAT_domain_cohort_EOPD-Unnamed_1
Genes (34): PPT1, SGPP1, NEU1, HYAL1, B4GALT4, B4GALT6, HGSNAT, ASAH1, ST3GAL4, GUSB, ST3GAL2, CERK, B4GALT2, B4GALT7, UGCG, GNS, ST3GAL5, B4GALT1, MANBA, GLB1, NAGLU, UGT8, HEXA, GRN, TPP1, CTSD, HEXB, ST3GAL1, FUCA1, NAGA, ST3GAL3, SGSH, B4GALT3, MAN2B1
